Paper: PMC6713396 (part 2 of 2)
Source: Rummagene, which extracts columns of genes from supplementary tables. Genes are given as human symbols even where the study used another organism, and not in the table's order.

Column: pntd.0007673.s001.xlsx-curedVShealthy-TargetID; pntd.0007673.s002.xlsx-curedVShealthy-TargetID
Caption: **S1**  Original data for DEGs observed at Padj<0.05 in experiment 1.(XLSX)  Click here for additional data file
Genes (30): AHNAK AKR1C3 AMOT ARPC2 ATP2B1 ATP6V0C CACNA2D2 CAMSAP2 CDC20 CFAP45 CKLF FEM1C GYPC H3-3B HBM IGFL2 MAK NT5DC2 PDCD1 PIM1 RASL10A RBM38 SND1 SPTB ST13 UBXN6 WTAP YBX1 YBX3 ZNF365

Column: pntd.0007673.s001.xlsx-curedVShealthy-SymbolReannotated; pntd.0007673.s002.xlsx-curedVShealthy-SymbolReannotated
Caption: **S1**  Original data for DEGs observed at Padj<0.05 in experiment 1.(XLSX)  Click here for additional data file
Genes (31): AHNAK AKR1C3 AMOT ARPC2 ATP2B1 ATP6V0C CACNA2D2 CAMSAP2 CDC20 CFAP45 CMTM1 FEM1C GUCD1 GYPC H3-3B HBM IGFL2 MAK NT5DC2 PDCD1 PIM1 RASL10A RBM38 SND1 SPTB ST13 UBXN6 WTAP YBX1 YBX3 ZNF365

Column: pntd.0007673.s001.xlsx-active_caseVScured-TargetID
Caption: **S1**  Original data for DEGs observed at Padj<0.05 in experiment 1.(XLSX)  Click here for additional data file
Genes (186): ACOT11 ACTN1 ADAM8 ADGRE3 ADGRG3 AGAP3 AHCYL2 ALDH3B1 ALG13 ALPL ANAPC10 ANKRD22 ARAP3 ARHGAP9 ASRGL1 ATP6V0A1 BASP1 BOLA3 CACNA2D3 CBFA2T3 CBX7 CCDC18 CCL25 CCNE2 CCNJL CD300LB CD38 CD93 CDC25C CDC42EP2 CEACAM3 CHI3L1 CHST15 CHST7 CKS1B CKS2 COLGALT1 COQ8A COX7A2 COXFA4 CRTAP CSF1R CSF3R CTDP1 CUEDC1 CXCL10 CXCL11 CXCL9 CXCR1 CYTH4 DESI1 DNAJB12 DPEP2 DPEP3 DUSP6 EEPD1 FBP1 FCGRT FHL3 GAS7 GBP1 GCH1 GGA3 GHRL GPR132 GSN H2AC13 H3C8 H4C12 HMMR ICAM3 IFI27L2 IFNG ITGAX JAML KCTD14 KDELR2 KDM6B LFNG LILRB3 LPAR2 LRP8 LSM1 LST1 LYN MAML3 MAN1A2 MAP3K3 MAPK3 MBD6 MBOAT7 MID1IP1 MMP25 MNT MRPL22 MRPL32 MRPL44 MSMO1 MT1G MTHFD2 MUTYH MYADM MYBPH MYO1F MYO9B NAMPT NCF4 NCOA7 NDUFB3 NECAB2 NIBAN1 NKD2 NOTCH1 NRAS NTN3 PAQR7 PECAM1 PHLDA1 PI3 PIMREG PIP5K1C PLCB2 PLEKHG3 POLQ PPM1F PRIM1 PRPS2 PSG3 PSMA6 PTAFR RAB11FIP1 RAB11FIP4 RARA RASGRP4 RBPJ RECQL4 RENBP RFX1 RFX2 RIDA RIPOR1 RNASET2 RNF216 RNF24 RPL26L1 RWDD1 RXRA S100Z S1PR4 SAR1B SEMG1 SERPINA1 SIGLEC7 SLC12A9 SLC15A3 SLC19A1 SLC27A1 SLC45A4 SLCO3A1 SORL1 SPI1 SRGAP3 STAT1 STK11IP STOML2 SVIL TBPL1 TBXAS1 TECPR2 TFDP2 TGFBI TGM3 THOC7 TIMM23 TKT TMEM126B TPPP3 TRERF1 TTLL3 USP32 VPS37C ZDHHC1 ZFHX3 ZNF219 ZNF324 ZZEF1

Column: pntd.0007673.s001.xlsx-active_caseVScured-SymbolReannotated
Caption: **S1**  Original data for DEGs observed at Padj<0.05 in experiment 1.(XLSX)  Click here for additional data file
Genes (197): ACOD1 ACOT11 ACTN1 ADAM8 ADGRE3 ADGRG3 AGAP3 AHCYL2 ALDH3B1 ALG13 ALPL ANAPC10 ANKRD22 ARAP3 ARHGAP9 ARHGEF40 ARPC4 ARRB1 ASRGL1 ATP6V0A1 BASP1 BOLA3 BRICD5 C5orf15 CACNA2D3 CBFA2T3 CBX7 CCDC18 CCL25 CCNE2 CCNJL CD300LB CD38 CD93 CDC25C CDC42EP2 CEACAM3 CHI3L1 CHST15 CHST7 CKS1B CKS2 CMC2 COLGALT1 COQ8A COX7A2 COXFA4 CRTAP CSF1R CSF3R CTDP1 CUEDC1 CXCL10 CXCL11 CXCL9 CXCR1 CYTH4 DESI1 DNAJB12 DPEP2 DPEP3 DUSP6 EEPD1 FAM120AOS FBP1 FCGRT FHL3 GAS7 GBP1 GCH1 GGA3 GHRL GPR132 GSN H2AC13 H3C8 H4C11 HMMR HROB ICAM3 IFI27L2 IFNG ITGAX JAML KDELR2 KDM6B LFNG LILRB3 LPAR2 LRP8 LSM1 LST1 LYN MAML3 MAN1A2 MAP3K3 MAPK3 MBD6 MBOAT7 MID1IP1 MMP25 MNT MRPL22 MRPL32 MRPL44 MSMO1 MT1G MTHFD2 MUTYH MYADM MYBPH MYO1F MYO9B NAMPT NCF4 NCOA7 NDUFB3 NDUFC2 NECAB2 NIBAN1 NKD2 NOTCH1 NRAS NRDE2 NTN3 PAQR7 PECAM1 PHLDA1 PI3 PIMREG PIP5K1C PLCB2 PLEKHG3 POLQ PPM1F PRELID3B PRIM1 PRPS2 PSG6 PSMA6 PTAFR RAB11FIP1 RAB11FIP4 RARA RASGRP4 RBPJ RECQL4 RENBP RFX1 RFX2 RIDA RIPOR1 RNASET2 RNF216 RNF24 RPL26L1 RWDD1 RXRA S100Z S1PR4 SAR1B SEMG1 SERPINA1 SIGLEC7 SLC12A9 SLC15A3 SLC19A1 SLC27A1 SLC45A4 SLCO3A1 SORL1 SPI1 SRGAP3 STAT1 STK11IP STOML2 SVIL TBPL1 TBXAS1 TECPR2 TFDP2 TGFBI TGM3 THOC7 TIMM23 TKT TMEM126B TMEM8B TPPP3 TRERF1 USP32 VPS37C ZDHHC1 ZFHX3 ZNF219 ZNF324 ZZEF1

Column: pntd.0007673.s002.xlsx-active_caseVScured-TargetID
Caption: S1 and **S2**  Original data for DEGs observed at Padj<0.05 in experiment 1.(XLSX)  Click here for additional data file
Genes (187): ACOT11 ACTN1 ADAM8 ADGRE3 ADGRG3 AGAP3 AHCYL2 ALDH3B1 ALG13 ALPL ANAPC10 ANKRD22 ARAP3 ARHGAP9 ASRGL1 ATP6V0A1 BASP1 BOLA3 CACNA2D3 CBFA2T3 CBX7 CCDC18 CCL25 CCNE2 CCNJL CD300LB CD38 CD93 CDC25C CDC42EP2 CEACAM3 CHI3L1 CHST15 CHST7 CKS1B CKS2 COLGALT1 COQ8A COX7A2 COXFA4 CRTAP CSF1R CSF3R CTDP1 CUEDC1 CXCL10 CXCL11 CXCL9 CXCR1 CYTH4 DESI1 DNAJB12 DPEP2 DPEP3 DUSP6 EEPD1 FBP1 FCGRT FHL3 GAS7 GBP1 GCH1 GGA3 GHRL GPR132 GSN H2AC13 H3C8 H4C12 HMMR ICAM3 IFI27L2 IFNG ITGAX JAML KCTD14 KDELR2 KDM6B LFNG LILRB3 LPAR2 LRP8 LSM1 LST1 LYN MAML3 MAN1A2 MAP3K3 MAPK3 MBD6 MBOAT7 MID1IP1 MMP25 MNT MRPL22 MRPL32 MRPL44 MSMO1 MT1G MTHFD2 MUTYH MYADM MYBPH MYO1F MYO9B NAMPT NCF4 NCOA7 NDUFB3 NECAB2 NIBAN1 NKD2 NOTCH1 NRAS NTN3 PAQR7 PECAM1 PHLDA1 PI3 PIMREG PIP5K1C PLCB2 PLEKHG3 POLQ PPM1F PRIM1 PRPS2 PSG3 PSMA6 PTAFR RAB11FIP1 RAB11FIP4 RARA RASGRP4 RBPJ RECQL4 RENBP RFX1 RFX2 RIDA RIPOR1 RNASET2 RNF216 RNF24 RPL26L1 RWDD1 RXRA S100Z S1PR4 SAR1B SEMG1 SEPTIN4 SERPINA1 SIGLEC7 SLC12A9 SLC15A3 SLC19A1 SLC27A1 SLC45A4 SLCO3A1 SORL1 SPI1 SRGAP3 STAT1 STK11IP STOML2 SVIL TBPL1 TBXAS1 TECPR2 TFDP2 TGFBI TGM3 THOC7 TIMM23 TKT TMEM126B TPPP3 TRERF1 TTLL3 USP32 VPS37C ZDHHC1 ZFHX3 ZNF219 ZNF324 ZZEF1

Column: pntd.0007673.s002.xlsx-active_caseVScured-SymbolReannotated
Caption: S1 and **S2**  Original data for DEGs observed at Padj<0.05 in experiment 1.(XLSX)  Click here for additional data file
Genes (198): ACOD1 ACOT11 ACTN1 ADAM8 ADGRE3 ADGRG3 AGAP3 AHCYL2 ALDH3B1 ALG13 ALPL ANAPC10 ANKRD22 ARAP3 ARHGAP9 ARHGEF40 ARPC4 ARRB1 ASRGL1 ATP6V0A1 BASP1 BOLA3 BRICD5 C5orf15 CACNA2D3 CBFA2T3 CBX7 CCDC18 CCL25 CCNE2 CCNJL CD300LB CD38 CD93 CDC25C CDC42EP2 CEACAM3 CHI3L1 CHST15 CHST7 CKS1B CKS2 CMC2 COLGALT1 COQ8A COX7A2 COXFA4 CRTAP CSF1R CSF3R CTDP1 CUEDC1 CXCL10 CXCL11 CXCL9 CXCR1 CYTH4 DESI1 DNAJB12 DPEP2 DPEP3 DUSP6 EEPD1 FAM120AOS FBP1 FCGRT FHL3 GAS7 GBP1 GCH1 GGA3 GHRL GPR132 GSN H2AC13 H3C8 H4C11 HMMR HROB ICAM3 IFI27L2 IFNG ITGAX JAML KDELR2 KDM6B LFNG LILRB3 LPAR2 LRP8 LSM1 LST1 LYN MAML3 MAN1A2 MAP3K3 MAPK3 MBD6 MBOAT7 MID1IP1 MMP25 MNT MRPL22 MRPL32 MRPL44 MSMO1 MT1G MTHFD2 MUTYH MYADM MYBPH MYO1F MYO9B NAMPT NCF4 NCOA7 NDUFB3 NDUFC2 NECAB2 NIBAN1 NKD2 NOTCH1 NRAS NRDE2 NTN3 PAQR7 PECAM1 PHLDA1 PI3 PIMREG PIP5K1C PLCB2 PLEKHG3 POLQ PPM1F PRELID3B PRIM1 PRPS2 PSG6 PSMA6 PTAFR RAB11FIP1 RAB11FIP4 RARA RASGRP4 RBPJ RECQL4 RENBP RFX1 RFX2 RIDA RIPOR1 RNASET2 RNF216 RNF24 RPL26L1 RWDD1 RXRA S100Z S1PR4 SAR1B SEMG1 SEPTIN4 SERPINA1 SIGLEC7 SLC12A9 SLC15A3 SLC19A1 SLC27A1 SLC45A4 SLCO3A1 SORL1 SPI1 SRGAP3 STAT1 STK11IP STOML2 SVIL TBPL1 TBXAS1 TECPR2 TFDP2 TGFBI TGM3 THOC7 TIMM23 TKT TMEM126B TMEM8B TPPP3 TRERF1 USP32 VPS37C ZDHHC1 ZFHX3 ZNF219 ZNF324 ZZEF1
